Gene lists read by software from the paper's tables and supplementary files (Rummagene). Names were converted to human gene symbols, whatever the organism studied; row order is not kept.

Genes (11): HMGA2, ADRA1B, ADRB3, ADRB2, CCN2, TCEAL1, FN1, H2AX, IL6, ADRB1, ADRA2A
Column: fimmu-12-823935.nxml--Gene
Caption: 2-ΔΔCt method was adopted to calculate the relative quantitative evaluation of the target genes. **Table 1**  The primer sequences used for qRT-PCRFNCol 1α-SMAp53p21p16HMGA2H2AXTGF-β1CTGFIL-6IL-8IL-1βADRA1BADRA2AADRB1ADRB2ADRB3Arrb2

Paper: PMC8818683
